Paper: PMC9270205
Gene lists read by software from the paper's tables and supplementary files (Rummagene). Names were converted to human gene symbols, whatever the organism studied; row order is not kept.

Column: main.nxml--Outcome
Caption: false discoveries was set at .05. Observed (uncorrected) and corrected p-values are reported in **Table 1**  Immune System Genes: Mixed-Model ANOVAs with Observed and Corrected p-valuesBCL3BMIGroupTimeGroup by TimeCCR3CCR5CCR7COX2 *CXCL10CXCR2FKBP5GADD45GGSTP1HIF1AIL1βIL6RIL6STIL8IFNγNOD2NR3C1RETNRIPK2*TNFα*TNFRSF1ATNFRSF1B
Genes (18): BCL3 CCR3 CCR5 CCR7 CXCL10 CXCL8 CXCR2 FKBP5 GADD45G GSTP1 HIF1A IL6R IL6ST NOD2 NR3C1 RETN TNFRSF1A TNFRSF1B
